Paper: PMC8016876
Gene lists read by software from the paper's tables and supplementary files (Rummagene). Names were converted to human gene symbols, whatever the organism studied; row order is not kept.

Column: 41467_2021_22168_MOESM4_ESM.xlsx-Figure_1c-Unnamed_3
Genes (291): ZBTB8A, OSBPL8, ST7, LRIG3, FEZ2, USP54, ZNF383, EFEMP1, ADH1B, CYP1B1, TENM3, TGFBR3, NT5C2, CTH, ETS2, REPS1, CTSO, UBQLN2, PROSER1, RAB30, UPP1, PWWP2A, ZFP36L1, PRR32, HFE, KCNQ5, FIGN, EBF1, ZC2HC1A, PDXDC1, ASAP1, PIK3IP1, HDGFL3, NID1, ABCA1, OXCT1, EPB41L4B, TMTC1, TRIM33, PCDHGB7, CDK5RAP1, SLC43A3, ABCG1, ZNF614, KCND3, MAML3, TP53INP1, ZNRF2, MYLK3, CTSC, PRKRIP1, KLF15, ESRRG, MCMBP, TPM1, PATZ1, FGF7, KIAA1143, RADX, LRRC7, PKD2, SLC71A2, NKAIN2, SRPK2, SELENOP, STXBP5, CDIN1, ZKSCAN7, AMPD3, KANSL1L, GLCCI1, CKB, ANKRD16, GSDMC, TSPAN8, MMRN2, CHM, EDA2R, KANTR, STOX1, PCDH18, SMIM2, AHR, HERPUD2, PM20D2, FGD6, TJP2, PRICKLE1, BBOF1, PLAG1, PEX13, RPRD2, TPI1, KBTBD3, ORC6, TOM1L1, IDS, CNOT6L, KLHL15, PALB2, TSPYL2, PLIN5, KCNMA1, FBXW8, BMERB1, NRBP2, GAREM1, ZSCAN18, LTBP2, LPCAT2, PPP4R3A, TMEM237, ZNF121, RNF217, GPATCH8, C9orf72, ZNF135, OSTN, DGKG, GPAM, SMG1, MYLK4, TMEM245, IRS2, EMSY, KLF11, SKAP2, TET2, ALDH6A1, SPIDR, ZNF615, ANOS1, EPB41L3, ADGRA3, ENAM, DENND6A, SLIT2, MOB3B, TBC1D24, ZNF844, MAN1A1, JAM2, MSL2, TMEM158, RNF103, ZNF800, LDHA, HECTD4, CNNM2, LIMD1, GXYLT2, PROX1, FAM13C, PANK1, ZFHX3, YAP1, PRG4, TNNT3, MICOS10, LMO4, CLGN, MBLAC2, MYL11, ABHD17B, FOXN2, CDKN2B, SSBP2, ARMCX4, CRLF3, TMT1A, KBTBD7, OGFR, EOGT, ARHGAP36, DACT1, ZNF227, ANKFY1, MPV17L, GNPNAT1, GAB1, RFX7, RERGL, CDKN1A, LGI1, ZNF134, PCCB, SACK1B, JAZF1, CILK1, COL19A1, PLPP3, SOX9, ZNF395, RBPJ, CAMTA1, NEDD4L, PUS10, CALD1, SLC35E2B, ITGA9, ADAMTS5, SPOCK1, CDKN1C, PLXDC2, LRP1B, WWTR1, NDNF, YPEL1, SMIM14, LGR5, HLF, CDK13, PXK, PHC3, GBP2, FST, NR2F2, N4BP2L1, LRP11, KLF5, ZNF260, DIP2B, MALT1, DCAF16, FGF2, NNMT, PLCXD1, USP1, CFAP61, C12orf75, CYRIA, BCL6, CLIP3, SLN, LPP, SATB1, PABIR1, IRAK1BP1, CRIM1, CPEB2, TXNDC16, JMY, HCN1, MPPED2, MYH11, SDC2, COL8A1, ARF6, CDO1, KCNJ16, PHYHIPL, FLRT2, PRNP, IQUB, HPGD, POU2F1, HOXA4, MB21D2, SP3, KLF9, REL, CHRNA1, ERLIN2, LYVE1, TLE1, COL28A1, COL4A6, TCAF1, PPP1R1C, MYF5, PHF12, UTS2, SYAP1, CLIC2, PFKFB2, SIRT1, SENP1, FAM117B, ARPP21, NPNT, ZNF426, DSG2, ELF1, RTL8B, TRIM24, COBLL1, FAM8A1, RBCK1, SMAD9, XIAP, EXOSC10

Column: 41467_2021_22168_MOESM4_ESM.xlsx-Figure_1c-Unnamed_6
Genes (240): ZNF510, HTT, TAB3, ARHGEF5, GCLM, POLH, CCDC141, NUDT19, SLC9D1, RAB12, FOXO3, CAV2, WNT5A, TMEM138, EYA3, RPS6KA2, CDK19, CFAP97, CPSF7, RHOB, SP110, ZIK1, TIGD7, GABRE, TMEM131, FBXL20, NT5C1B-RDH14, CRY1, FAM3A, SRRM1, TAF3, KIZ, ZNF692, CENPC, ZNF175, ATP2A2, NFYA, FNIP1, XRRA1, LRCH3, ATXN1, FRK, PER3, EP300, HMGB2, CREBRF, TRAF3IP2, KIAA1328, C3orf49, ZNF441, NR6A1, LRRC37A3, C14orf39, ATP8B1, GMCL1, KIAA0586, ZNF211, MIPOL1, NOVA1, GADD45A, KCNRG, LEMD3, SLC71A1, NCOA6, DUSP6, ZNF549, UPP1, PCSK5, DOCK4, RORA, DDI2, DONSON, GCNT4, ABCB10, HOXA3, HGSNAT, TMEM220, ZNF33B, SLC16A7, CD160, PAM, SLC17A5, ACTR5, PPIH, ZNF585A, TMEM260, MIB1, LRRK2, CCDC174, RSBN1L, KANSL1, CDKN2AIP, ZNF552, BEST3, TBC1D12, PHF8, SESN3, PAPSS2, PDGFC, PCDHGB3, ZNF226, FAM124B, BCOR, SLC16A4, ARHGAP10, KL, RMC1, PSMG4, KCTD15, SETX, ZNF75A, INS-IGF2, SSBP3, NPIPB12, MYH7B, ZNF749, PCDHGB1, LAS1L, NPIPA9, MMD, NPIPB2, ZNF571, COX11, ATOSA, MASP2, FAXDC2, SNTB2, ZFP1, FKBP7, FBXO30, FAM216A, PLCE1, ZNF354B, ZNF267, CITED2, MIS18BP1, PPM1K, PSTK, PXDNL, TBX3, PCDHGB4, ZSCAN32, ADAM10, CFLAR, ARHGAP26, CCR1, C12orf76, MITF, NPIPB5, HOXA5, TSC22D1, CDKL1, CDC50B, GDAP1, STS, ZNF417, ZNF814, TOPORS, SMIM10, USP6, SIM1, PCDHGA5, SIX1, KLF4, BCL2L11, SIX4, ATP1B4, RFXAP, MXD1, INVS, LIPT1, BMP8B, KRT72, B3GALT9, TSNAX, S100PBP, ACP6, STING1, HPS3, ADARB1, ZFP36L2, SUZ12, PYGO1, ZBTB25, ZNF236, ZSWIM6, PILRB, AMBRA1, PDLIM1, CALML4, RIMOC1, ZNF234, HDAC4, VN1R1, ZSCAN31, TRIM66, DDIT4, SCAI, SULF1, MCCC1, XPO4, TRIM4, TOR1AIP2, LRRC37A, ZNF235, PITX2, RNF152, PCDHGA4, GPR180, PSRC1, PSIP1, CYP4X1, CHKA, ARHGAP17, PDE1A, TAX1BP3, ZNF587, PEX5L, RNASE4, ESR2, VSIG10, RIMKLA, HCFC2, ZNF836, WDR19, USP49, MSH6, NPIPB13, WAC, CSNK1E, RGL2, PIAS1, KCTD12, ZNF277, NSD3, SERPING1, ZNF607, FUT4, MTSS1, NPIPB4

Column: 41467_2021_22168_MOESM4_ESM.xlsx-Figure_1c-Unnamed_7
Genes (27): NARS1, CASQ1, HCFC1R1, TIMM10, ARL2BP, CIMIP2A, MLF1, G0S2, TNNI2, H2AZ1, TFRC, MLEC, PGK1, CYCS, STK16, HSPA8, NDUFC1, PRKAG3, MUSTN1, C19orf73, STIMATE-MUSTN1, ATP5MC3, TBC1D1, PANX1, MYH2, PPP1R3C, TNNC2

Column: 41467_2021_22168_MOESM4_ESM.xlsx-SF9-Unnamed_2
Genes (365): ABCA1, PHIP, PLAG1, LRP1B, ZNF704, PIK3IP1, ZNF844, ERLIN2, ZNF880, CAMTA1, BCL6, YPEL1, KIAA1143, OSMR, MMRN2, ZNF800, FGF2, PPP4R3A, ELF1, MAN1A1, COBLL1, ALDH6A1, SIRT1, IDS, PCCB, ARPP21, ULK3, AMPD3, SLC35E2B, ZNF718, ZNF135, PFKFB2, PXK, TRIM24, GPSM2, EMSY, DSG2, USP1, GNPNAT1, SELENOP, ZNF615, ANOS1, SP3, PABIR1, ZNF227, CNOT6L, HOXA13, PPDPFL, MAML3, PWWP2A, GPR135, LGI1, NECTIN3, NUP155, NID1, TGFBR3, CTSO, EDA2R, PHYHIPL, C12orf75, ZNF134, ZBTB8A, DGKG, GXYLT2, ZNF431, KCNMA1, AHR, SYCP3, SPOCK1, YAP1, HDGFL3, LMO4, CYP1B1, TMEM245, PBX1, NPIPA1, HECTD4, RADX, NT5C2, R3HDM1, MYLK4, GAB1, OIP5, EXOSC10, RNF169, RPRD2, FBXW8, REPS1, DENND6A, CLIP3, PHF12, ARF6, FCHO2, ZNRF2, TCAF1, XIAP, DDX20, SENP8, MYL1, CDK5RAP1, ENTPD3, ID1, EDNRA, ARMCX4, LPCAT2, USP42, CCDC152, NR2F2, NKAIN2, MOB3B, NAALADL2, CILK1, TNNT3, MSL2, JAZF1, ABHD17B, CALD1, OSTN, PDXDC1, BMERB1, CDK13, CNNM2, COL21A1, GEMIN5, MPPED2, LPP, FOXN2, RUNX1T1, ZNF154, TP63, LIMK2, TOM1L1, SAP130, HOXA4, ASAP1, SMIM14, ST7, OXCT1, N4BP2L1, RNF217, SKAP2, SDC2, EOGT, MPHOSPH8, CDKN1B, TSPAN2, ERV3-1, ERBIN, UNC13C, SPIDR, LRP11, CYRIA, IQUB, FGF7, NPIPA7, SATB1, ZC2HC1A, KBTBD7, TET2, PRICKLE1, ZFHX4, UTS2, FAM8A1, GPATCH8, KCNQ5, MCMBP, ADGRA3, LGR5, ZNF383, ITGA9, LRIG3, MYLK3, NPIPA8, MBLAC2, DACT1, CTSC, DIP2B, CDKN2B, CEP170, SP4, SLN, UBQLN2, KBTBD3, ADAMTS5, RBCK1, KMT2E, CDO1, COL4A5, NEDD4L, KDSR, SRPK2, EFEMP1, HERPUD2, ATG14, ADH1B, MPV17L, FEZ2, JMY, SLC71A2, PUS10, FOXP1, CDKN1C, PLPP3, PCDH18, C9orf72, ZNF585B, TMTC1, ANKFY1, YIPF4, POU2F1, KLF15, TSHZ1, COL28A1, ZNF260, TPM1, ZNF614, PCDHB4, KANSL1L, ZNF121, NPNT, NDNF, CDIN1, RAB30, COL8A1, HLF, HFE, COL4A6, PFKFB3, ENAM, BBOF1, RAB2B, GAREM1, PCDHGA10, ZNF555, APPL2, RFX7, RBPJ, ZFHX3, TUBA8, KLF5, KDM6A, TP53INP1, MYL11, PEX13, HAUS2, HIF1A, RNF103, SLIT2, CPEB2, UBN2, ZNF606, ZNF275, SGTB, PPP1R1C, SENP1, RIPOR2, ZFP36L1, GLCCI1, GSDMC, PRKRIP1, PLXDC2, PCDHGB7, TSPYL2, FOXP2, FIGN, RNF38, REL, STXBP5, ESRRG, LYVE1, GLIPR1L2, TLE1, ETS2, WWTR1, FGD6, SSBP2, FZD5, GBP2, ZNF516, HCN1, NRBP2, LINGO4, KLF9, CRLF3, TMEM237, MYF5, LTBP2, ANK3, SYAP1, PRNP, KLHL15, CAV1, ZNF426, EBF1, SLC43A3, PM20D2, ABCG1, SMG1, HPGD, MSS51, TXNDC16, MYH11, EPB41L4B, IRS2, TBC1D24, USP54, OSBPL8, PALB2, SMAD9, TSPAN8, TMEM158, PROX1, TPI1, SACK1B, KLF11, ZNF587B, PATZ1, ZNF561, MTHFSD, DCAF16, SOX9, MALT1, FAM13C, PROSER1, CTH, ZXDC, PPP1R12A, GPAM, MB21D2, PIK3R1, CRIM1, TRIM33, TENM3, ORC6, PLXNC1, CHRNA1, FAM117B, EPB41L3, LIMD1, TIMM22, CLIC2, PHC3, STRIP2, STOX1, KANTR, LRRC7, IRAK1BP1, UBE2W, PKD2, ZKSCAN7, PHF21A, TMT1A, RTL8B, JAM2, FLRT2, KCND3, MICOS10, CFAP61, RSBN1, SAP30, LDHA, TJP2, CHM, PANK1, ZNF562

Column: 41467_2021_22168_MOESM4_ESM.xlsx-SF9-Unnamed_3
Genes (363): PM20D2, COL8A1, NECTIN3, FGF2, CPEB2, KDSR, SACK1B, NT5C2, PDXDC1, ASAP1, JAZF1, OSBPL8, ARF6, UNC13C, KCNQ5, ZNF561, LTBP2, RPRD2, PCDHGB7, FOXP2, SPIDR, ZNF718, PCCB, ULK3, DIP2B, NID1, TMTC1, KCND3, LDHA, ZNF585B, OIP5, COL28A1, ETS2, UBQLN2, ZNF431, ZXDC, PRKRIP1, OSTN, GLCCI1, JAM2, ZFHX3, NDNF, DDX20, CEP170, SENP8, TMEM237, TLE1, EDNRA, IRS2, PXK, GPAM, HPGD, ZC2HC1A, ZNRF2, ANOS1, CLIC2, CAMTA1, MSS51, SAP30, PATZ1, FEZ2, RADX, ARPP21, CILK1, CHM, TOM1L1, AMPD3, NEDD4L, RFX7, FAM13C, ALDH6A1, DSG2, SOD2, LINGO4, CLIP3, CDKN1B, XIAP, CYP1B1, MYL1, LGI1, EXOSC10, TSPYL2, GXYLT2, OSMR, MYLK4, PLXDC2, ZBTB8A, ABCG1, LYVE1, TPI1, BBOF1, LPP, CRIM1, AHR, RUNX1T1, ERV3-1, PUS10, FIGN, MAML3, SLC35E2B, RNF169, ZNF614, ZNF117, FBXW8, HLF, MALT1, USP1, HCN1, ANK3, GAREM1, CDIN1, ADH1B, ABHD17B, SLC43A3, MCMBP, UTS2, RBCK1, CDKN2B, SATB1, CAV1, R3HDM1, FOXP1, SYAP1, CNNM2, GSDMC, ARMCX4, RAB30, TIMM22, N4BP2L1, GAB1, APPL2, MYLK3, CHRNA1, GPATCH8, KDM6A, C9orf72, KCNMA1, LRP1B, MYH11, NRBP2, TP63, HECTD4, CDKN1C, TCAF1, POU2F1, PIK3R1, GLIPR1L2, TENM3, ZNF383, RNF38, PPP4R3A, SIRT1, LRIG3, PHC3, MBLAC2, UBN2, ERBIN, SOX9, PROSER1, MPPED2, HOXA13, ZNF880, LIMD1, UBE2W, MICOS10, CTH, MB21D2, TPM1, CDK5RAP1, ZNF606, SKAP2, KANTR, TET2, TSHZ1, KANSL1L, ERLIN2, ABCA1, PFKFB3, ITGA9, RNF103, MMRN2, CTSC, RBPJ, ZNF154, LRRC7, YPEL1, FGF7, LRP11, CNOT6L, PIK3IP1, STOX1, DACT1, NUP155, KBTBD3, RSBN1, DCAF16, CFAP61, MPHOSPH8, HFE, C12orf75, PHF21A, MYL11, STRIP2, IRAK1BP1, PANK1, EBF1, PBX1, SLC71A2, ADAMTS5, ZNF121, SP3, EPB41L4B, GBP2, PRICKLE1, TRIM24, ZNF426, NKAIN2, RTL8B, NR2F2, FAM117B, ZNF587B, EPB41L3, SMAD9, EFEMP1, RIPOR2, SP4, EDA2R, ZNF516, PEX13, ZNF800, ZFP36L1, ENTPD3, FZD5, SAP130, TSPAN2, DENND6A, COL4A5, KLF5, ADGRA3, SENP1, USP42, CRLF3, RNF217, HOXA4, ZNF134, FCHO2, PHF12, FLRT2, KLF9, TBC1D24, CCDC152, KMT2E, MAN1A1, NAALADL2, CDK13, ZNF615, FAM8A1, ZNF227, TMT1A, SMG1, PPP1R1C, PFKFB2, JMY, CALD1, SLIT2, ZNF555, DGKG, SGTB, BCL6, LMO4, TMEM245, REL, PHYHIPL, TUBA8, YAP1, CYRIA, MPV17L, PPDPFL, LIMK2, TSPAN8, ZFHX4, TXNDC16, SRPK2, OXCT1, ANKFY1, PKD2, HAUS2, SMIM14, RAB2B, PLPP3, LPCAT2, EMSY, TNNT3, TJP2, SELENOP, HIF1A, ZNF562, IDS, REPS1, ATG14, ZNF704, PROX1, PCDH18, MOB3B, ZNF135, FOXN2, TGFBR3, EOGT, TP53INP1, YIPF4, FGD6, PCDHGA10, SSBP2, ZNF844, KLF15, GPSM2, PPP1R12A, SDC2, CDO1, STXBP5, MTHFSD, NPNT, ENAM, KIAA1143, MYF5, ZKSCAN7, SYCP3, PCDHB4, ST7, IQUB, ZNF260, TMEM158, GNPNAT1, GEMIN5, COL21A1, KLHL15, PLAG1, ELF1, SPOCK1, PHIP, WWTR1, ESRRG, BMERB1, GPR135, TRIM33, SLN, PABIR1, LGR5, PWWP2A, KBTBD7, PRNP, COL4A6, COBLL1, HDGFL3, KLF11, ORC6, CTSO, PALB2, MSL2, ZNF275, PLXNC1, HERPUD2, USP54
